Source: Rummagene, which extracts columns of genes from supplementary tables. Genes are given as human symbols even where the study used another organism, and not in the table's order.

Genes (23): CD4 IL13 CD46 IL2 TNF CXCL8 CD28 CSF2 CD8A IL18 IL4 IL5 IFNA1 IL6 CD40 IL10 C3 EIF2AK2 HSPD1 TPBG CD40LG GNLY IL7
Column: 2041-1480-2-S2-S8.nxml--Gene
Caption: least one of the four centrality measures are analyzed in more detail in Table **1**  Predicted 32 genes related to IFN-γ and vaccine networksIL2TNFIL10IL6IL4CSF2IL8IL5NFKB1 *IL13CD4TLR2 *IL7IL18EIF2AK2CD40LGCD40CD28C3TLR4 **TP53 **FCGR2B **CD46NCAM1 *CXCL10 *CD86 *HSPD1IFNA1CCL2 *TPBGGNLYCD8A

Paper: PMC3102897
